Source: Rummagene, which extracts columns of genes from supplementary tables. Genes are given as human symbols even where the study used another organism, and not in the table's order.

Genes (20): AZU1, CTSG, CTSL, CTSS, CYBB, ELANE, FCGR1A, FGA, FGB, FGG, FPR1, FPR2, ITGAM, ITGB2, MPO, NCF2, NCF4, PPIF, THBS1, THBS2
Column: main.nxml-Table_2-Gene_name

Genes (304): ACE, ACSL1, ADGRG3, ADH1A, ADH1B, ADH4, ADIRF, AGER, AHNAK, AHSG, AKAP12, ALDH18A1, ALDH1L2, ALDOB, ALOX15B, ALPL, ALYREF, ANPEP, APBB1IP, APOA1, APOA2, APOC3, APOM, ARG1, ASNS, AZU1, B4GALT1, BASP1, BCAT1, BPI, BPIFA1, C11orf96, C19orf33, C19orf53, C1orf116, C1orf198, CAV1, CAV2, CAVIN2, CCDC63, CD163, CD177, CD38, CD55, CD9, CD99, CDA, CDKN1B, CEACAM8, CHI3L1, CHTOP, CLDN18, CLDN5, CLEC3B, CLIC3, CLIC5, CMTM4, CNN1, COA5, COL3A1, COL6A5, CPQ, CPS1, CPXM2, CRIP1, CRIP2, CRP, CRTAP, CRTC3, CSRP1, CTHRC1, CTSA, CTSB, CTSC, CTSD, CTSE, CTSG, CTSK, CTSL, CTSS, CTSZ, CYBA, CYBB, CYP1B1, CYP4F3, CYP7B1, DDX3Y, DEFA1B, DEFA3, DENND1A, DEPTOR, EFNB2, EHD3, ELANE, EMP2, EPB41L2, EPN2, EVPL, FABP1, FAM9B, FAP, FASN, FAU, FCGR1A, FGA, FGB, FGG, FGR, FHL1, FKBP10, FKBP11, FPR1, FPR2, FTH1, FTL, GALNT2, GATAD2A, GBA1, GC, GCA, GLA, GLUL, GNG11, GPM6A, GPM6B, GPRC5A, GUCY1A2, GYG1, HBA2, HBB, HBD, HCK, HGD, HK3, HM13, HMGN1, HMGN2, HMGN3, HMGN4, HMOX1, HOPX, HPD, HPGD, HPX, HRG, HTRA1, IFRD2, IL33, IMPDH2, IMPG2, ITGAM, ITGAX, ITGB2, ITLN1, KRT13, KRT15, KRT17, KRT5, KRT6A, LARP4, LASP1, LBH, LCN2, LGMN, LIMCH1, LMCD1, LMO7, LRRC25, LRRC59, LRTM3, LTB4R, LYZ, MAB21L4, MAL2, MAPK10, MARCKSL1, MATN2, MCEMP1, MCM2, MECP2, MFAP4, MGARP, MGAT1, MGMT, MGST1, MME, MMP1, MMP10, MMP11, MMP14, MMP8, MMP9, MNDA, MPO, MT1X, MYO1C, NAMPT, NCF2, NCF4, NEBL, NNMT, NPR3, OAT, OCLN, OLFM4, P3H1, P3H3, P3H4, P4HA1, PADI4, PALM, PANX1, PARD6B, PARVA, PATJ, PDLIM2, PGD, PI15, PIK3AP1, PLA2G2A, PLAT, PLAUR, PLBD1, PLEKHA7, PLIN2, PLLP, PLOD1, PLOD2, PLTP, PPBP, PPIF, PPL, PPM1G, PRIM2, PRTN3, PRX, PSTPIP2, PTN, PTX3, RAB27A, RAC2, RCN3, RDX, REG1A, RETN, RHOF, RPS4Y1, S100A10, S100A12, S100A2, S100A8, S100A9, S100P, SAA1, SAMSN1, SCEL, SDR16C5, SERPINA3, SERPINA5, SERPINB3, SERPINH1, SFN, SFRP2, SFTPC, SHMT2, SLC16A3, SLC2A3, SLC39A7, SLC3A2, SNCA, SNCG, SOD2, SORBS2, SORBS3, SSR1, SULT2B1, SUSD2, SVIP, SYNPO, TF, THBS1, THBS2, TIMP1, TJP1, TMEM26, TMSB10, TMSB4X, TMT1B, TNC, TNFRSF6B, TNXB, TPPP, TPPP3, TPSAB1, TPST1, TSPAN7, TSPAN8, TTN, TXLNB, UNC13A, VNN2, VSIG4, YAP1, ZNF648
Column: mmc3.xlsx-Table_S3-Unnamed_1; mmc3.xlsx-Table_S3-Unnamed_32

Genes (276): ACSL1, ADH1B, ADH1C, ADH4, AGER, AHNAK, AHSG, AKAP12, ALDH18A1, ALDH1L2, ALDOB, ALPL, ANPEP, ANXA8L1, APOA1, APOA2, APOA4, APOC3, APOM, AQP9, AZU1, B4GALT1, BASP1, BCAM, BPI, C11orf96, C19orf33, C1orf116, C1orf198, C5AR1, CABP7, CAV1, CAVIN2, CCL18, CCL20, CD163, CD177, CD38, CD55, CD9, CD99, CDA, CDK1, CDKN1B, CEACAM8, CENPV, CHI3L1, CILP, CLDN18, CLEC3B, CLIC5, CMTM4, CNN1, COL3A1, COL5A1, COL6A5, CPS1, CPXM1, CRIP1, CRIP2, CRLF1, CRP, CRTAP, CRTC3, CSRP1, CTHRC1, CTSA, CTSB, CTSD, CTSE, CTSG, CTSL, CTSS, CTSZ, CXADR, CYBB, CYP1B1, CYP7B1, DCDC1, DDAH2, DDX3Y, DEFA1B, DEFA3, DENND1A, EHD3, ELANE, EMP2, EPN2, EVPL, FABP1, FAM9B, FAP, FASN, FAU, FCGR1A, FETUB, FGA, FGB, FGG, FHL1, FKBP10, FKBP11, FKBP5, FOS, FPR1, FPR2, FSD2, FTH1, FTL, FUT9, GALNT2, GBA1, GCA, GFPT2, GLUL, GNG11, GPM6A, GPRC5A, GPX8, GREM1, GYG1, H1-10, H1-5, HBA2, HBB, HBD, HCK, HK3, HMGB3, HMGN1, HMGN3, HMGN4, HMGN5, HMOX1, HOPX, HRG, IFRD2, IL1RN, IL4I1, IRAG2, IRF2BP2, ITGAM, ITGAX, ITGB2, ITLN1, KRT15, KRT17, KRT5, KRT6A, LBH, LCN2, LGALS7B, LGMN, LIMCH1, LMCD1, LMO7, LYZ, MAL2, MAML1, MARCKSL1, MATN2, MBP, MCEMP1, MCM6, MECP2, MFAP2, MGST1, MME, MMP10, MMP14, MMP2, MMP8, MMP9, MNDA, MPO, MRTO4, MT1X, MXRA5, NAMPT, NCF2, NCF4, NEBL, NLRC4, NNMT, NOC2L, NPR3, NRGN, OAT, OCLN, OLFM4, P3H3, P3H4, P4HA1, PALM2AKAP2, PARVA, PDGFRA, PDLIM2, PGD, PI15, PIK3AP1, PLA2G2A, PLAT, PLAUR, PLEKHA7, PLIN2, PLLP, PLOD2, PLSCR1, PLTP, POLD1, PPIC, PPIF, PPL, PRAG1, PRIM2, PRTN3, PRX, PSAT1, PTN, PTX3, QSOX1, RCN3, REG1A, RETN, RPL22L1, RPS4Y1, RTKN2, S100A10, S100A12, S100A2, S100A8, S100A9, S100P, SAA1, SAMSN1, SCEL, SDR16C5, SERPINA5, SERPINB3, SERPINE2, SERPINH1, SFN, SFRP2, SHMT2, SLC16A3, SLC2A3, SNCA, SOAT1, SOD2, SORBS2, SSR1, SULT2B1, SUSD2, SVIP, TF, THBS1, THBS2, TIMP1, TLR2, TMEM87B, TMSB10, TMSB4X, TNC, TNFRSF6B, TNXB, TPPP, TPPP3, TPSAB1, TPST1, TSPAN8, TXLNB, VNN2, VSIG2, VSIG4, ZNF648, ZYX
Column: mmc4.xlsx-Table_S4-Unnamed_1; mmc4.xlsx-Table_S4-Unnamed_32

Genes (215): ACSL1, ADH1B, ADH4, AGER, AHNAK, AHSG, AKAP12, ALDH18A1, ALDH1L2, ALDOB, ALPL, ANPEP, APOA1, APOA2, APOC3, APOM, AZU1, B4GALT1, BASP1, BPI, C11orf96, C19orf33, C1orf116, C1orf198, CAV1, CAVIN2, CD163, CD177, CD38, CD55, CD9, CD99, CDA, CDKN1B, CEACAM8, CHI3L1, CLDN18, CLEC3B, CLIC5, CMTM4, CNN1, COL3A1, COL6A5, CPS1, CRIP1, CRIP2, CRP, CRTAP, CRTC3, CSRP1, CTHRC1, CTSA, CTSB, CTSD, CTSE, CTSG, CTSL, CTSS, CTSZ, CYBB, CYP1B1, CYP7B1, DDX3Y, DEFA1B, DEFA3, DENND1A, EHD3, ELANE, EMP2, EPN2, EVPL, FABP1, FAM9B, FAP, FASN, FAU, FCGR1A, FGA, FGB, FGG, FHL1, FKBP10, FKBP11, FPR1, FPR2, FTH1, FTL, GALNT2, GBA1, GCA, GLUL, GNG11, GPM6A, GPRC5A, GYG1, HBA2, HBB, HBD, HCK, HK3, HMGN1, HMGN3, HMGN4, HMOX1, HOPX, HRG, IFRD2, ITGAM, ITGAX, ITGB2, ITLN1, KRT15, KRT17, KRT5, KRT6A, LBH, LCN2, LGMN, LIMCH1, LMCD1, LMO7, LYZ, MAL2, MARCKSL1, MATN2, MCEMP1, MECP2, MGST1, MME, MMP10, MMP14, MMP8, MMP9, MNDA, MPO, MT1X, NAMPT, NCF2, NCF4, NEBL, NNMT, NPR3, OAT, OCLN, OLFM4, P3H3, P3H4, P4HA1, PARVA, PDLIM2, PGD, PI15, PIK3AP1, PLA2G2A, PLAT, PLAUR, PLEKHA7, PLIN2, PLLP, PLOD2, PLTP, PPIF, PPL, PRIM2, PRTN3, PRX, PTN, PTX3, RCN3, REG1A, RETN, RPS4Y1, S100A10, S100A12, S100A2, S100A8, S100A9, S100P, SAA1, SAMSN1, SCEL, SDR16C5, SERPINA5, SERPINB3, SERPINH1, SFN, SFRP2, SHMT2, SLC16A3, SLC2A3, SNCA, SOD2, SORBS2, SSR1, SULT2B1, SUSD2, SVIP, TF, THBS1, THBS2, TIMP1, TMSB10, TMSB4X, TNC, TNFRSF6B, TNXB, TPPP, TPPP3, TPSAB1, TPST1, TSPAN8, TXLNB, VNN2, VSIG4, ZNF648
Column: mmc5.xlsx-C19_F-Unnamed_1

Paper: PMC11177151
